Paper: PMC4976082
Source: Rummagene, which extracts columns of genes from supplementary tables. Genes are given as human symbols even where the study used another organism, and not in the table's order.

Column: v1.xml-Table_1-Gene
Genes (9): CYP2C19, CYP2C9, CYP4F2, DPYD, RYR1, SLCO1B1, TPMT, UGT1A1, VKORC1
